Paper: PMC11585790
Gene lists read by software from the paper's tables and supplementary files (Rummagene). Names were converted to human gene symbols, whatever the organism studied; row order is not kept.

Column: mmc1.pdf-4-Antigen_targeted
Genes (14): CD19, CD27, CD4, CD44, CD8A, CTLA4, CX3CR1, CXCR5, CXCR6, LAMP1, PTPRC, S1PR1, SELL, TIGIT
